Paper: PMC11780320 (part 15 of 15)
Source: Rummagene, which extracts columns of genes from supplementary tables. Genes are given as human symbols even where the study used another organism, and not in the table's order.

Column: ALZ-21-e14375-s004.xlsx-Tangles-BA9
Genes (176): AARS2 ACOT11 ACTR3B ADAM10 AHSA1 AIMP1 AK2 ALDH2 ANKMY2 APOD ARSB ATG101 ATP6V1A ATP6V1E1 ATRN BPNT2 BRINP1 C1QTNF5 CCT8 CDH4 CDYL CGGBP1 CHL1 CLCC1 CNTNAP2 COG4 COL11A1 COL16A1 COMT CPVL CRB2 CRPPA CS CTSA DECR1 DHX16 DNAJB6 DUSP23 EDIL3 EIF3B ELAVL4 EML1 ERLIN2 F13B FAM151B FAM171A1 FBXL16 FEZ1 FH FNTA FUT8 FYCO1 G3BP1 GALNT2 GAREM1 GMPR GOT1 GPAA1 GPC5 GPLD1 GSR HAGH HAPLN1 HAPLN4 HECA HECW2 HOMER1 HRG HVCN1 ICAM1 IFI35 INPP5A INPPL1 ISLR2 ITFG2 JADE2 KCNB1 KRT9 LCMT1 LEMD2 LMAN2 LMCD1 LMNB2 LRP1 LTAP1 LUC7L2 MAFG MALSU1 MAN2C1 MANBA MCF2L MCFD2 MDK MMP24OS MPP3 MPRIP MRPL1 MSH2 NADK NCAN NCKAP1L NEIL2 NEU3 NFU1 NPEPPS NUP35 NUP62 PALM PCDH9 PDLIM4 PEX19 PHIP PICALM PIK3IP1 PLOD1 PLXNA2 PLXNA4 PLXND1 PPA2 PPIL4 PPL PPM1J PRCP PRPF38B PSMA6 PSMC3 PTPRZ1 PYGB RAB3GAP1 RABGAP1L RANGRF RBM22 RELL1 RMC1 RPH3A RPL19 RPL5 RPL9 RPS14 SCRN3 SDHA SELENOH SEPHS2 SERPINB3 SLC22A15 SLC30A1 SLC45A4 SMAD4 SMPD4 SPHK2 SPOCK2 SQSTM1 SSRP1 STAT3 STIM1 STK10 STMN2 SUOX SYT2 TANGO2 TCF25 TMEM132E TRIAP1 UBA2 UBTF UQCC3 USP30 WASF3 WIPF3 XPNPEP3 ZC3H11A ZC3H14 ZC3H15 ZER1 ZNF326 ZNF512

Column: ALZ-21-e14375-s004.xlsx-Tangles-Unnamed_2
Genes (54): ABI1 ATP6AP1 C1QL3 CACNG3 CASP7 CHML CIT CLUH CSNK2B CTSS DIS3L2 DNAL1 EEF1B2 EIF3A EIF3L EML6 ENTPD3 EPB41 EXOC7 FHIP1B GABBR1 GIMAP4 GRIN2B HPF1 KANK3 KCNA3 KTI12 LASP1 LDHD MAPRE3 MEF2D MRPS28 MTA1 NAT10 PALM2AKAP2 PECAM1 PRPF4 RNF34 RNMT RPA2 SCAMP5 SCCPDH SEPTIN9 SH3GL3 SHROOM2 SLC25A22 SLC2A1 SNAP47 SNX24 SVOP TMED2 TMEM222 TTYH1 VWC2

Column: ALZ-21-e14375-s004.xlsx-Tangles-BA24
Genes (396): AAMP ABCC4 ABHD14B ACAA2 ACADM ACTR10 ACY1 ADAM17 ADD3 ADH5 AK1 AKAP19 AKAP6 AKR1B1 ALCAM ANK1 ANXA1 ANXA4 AP3B1 APBA2 APBB1IP APLNR AQP1 ARFGAP1 ARFGAP3 ARHGAP18 ARHGAP45 ARK2N ARL3 ARL6IP4 ART3 ATG16L1 ATOX1 BAG3 BZW1 C19orf53 C1S C4A CAB39L CALCRL CAPG CAPN2 CAPNS1 CAPZB CBR1 CBX5 CCDC25 CCP110 CCT6A CD44 CD58 CD9 CDC26 CDK2 CDKN2AIP CDV3 CEP112 CEP170 CETN3 CFL1 CHCHD2 CHD1L CHI3L1 CHMP1A CHMP2B CHMP3 CHMP4A CHMP4B CHORDC1 CLIC1 CLMN CMBL CMC4 CNPY4 COPS7B CORO1C CPNE2 CPNE3 CRIP2 CRP CRYAB CRYGS CRYL1 CSRP1 CSRP3 CTTN CXCL5 CYBB CYFIP1 DBI DCTD DDAH1 DEK DHRS4 DOCK10 DOCK8 DPF2 DPP9 DRG1 DUSP3 DYNLRB1 EEF1A1 EEF2 EFEMP1 EFHD1 EIF1AD EIF1B EIF5 ELOF1 ENO1 ENO3 ENSA EPB41L3 EPHA2 ERBIN ERO1B EVI2B EXOSC6 EXOSC7 F3 FAM107A FAM114A1 FAM117B FAM221A FAS FGFR2 FHL1 FKBP4 FLNB FLNC FLYWCH2 FOLH1 FUCA2 GAB1 GALM GATM GBP1 GDI2 GFAP GFUS GGPS1 GJA1 GLMN GM2A GMPR GNG5 GOLIM4 GPRC5B GSDME GYG2 HAGH HCK HEATR5A HID1 HLA-DQA2 HMGB1 HMGCL HSPB8 HYPK IDE IFITM3 IFNGR1 IGFBP7 IL18 IL1RAP IRF3 ISG20 ISOC1 ITGA2 ITGAL ITGAX ITGB3 ITPKB IVNS1ABP JPT1 JUNB KANK1 KIF13B KLC1 KLC2 KNOP1 LAMA1 LAMC3 LASP1 LDLRAP1 LHPP LRRFIP2 LSM2 LTA4H LYAR MAFK MAG MAP4 MAPK9 MAX MECP2 MEGF10 MFHAS1 MGMT MICALL2 MIEN1 MIER1 MINDY3 MKLN1 MLF1 MOCS2 MOSPD2 MSI1 MSN MTUS1 MYO1E MYO1F MYO5C MYO6 NACA NBDY NCOA7 NEBL NEK6 NEK7 NES NFIB NFIC NMI NMNAT1 NOL8 NQO2 NT5DC1 NUDT15 NUDT5 NUFIP2 OSBPL1A OSCP1 OTUD4 P4HB PADI2 PAICS PALLD PAPSS1 PARD3B PARVG PCNP PDCL PDE5A PDPN PEBP1 PGAM2 PGD PHPT1 PIK3CB PIN4 PLS3 POLDIP3 POLR2M PPFIBP2 PPIF PPM1B PPME1 PPP1R11 PPP1R12B PPP1R18 PPP2CB PPP2R1B PRDX1 PREPL PREX2 PRMT3 PRR7 PRTFDC1 PTER PTMA PTPRC PTTG1IP PZP RAB21 RAB23 RAB29 RANGAP1 RBBP5 RBBP9 RBKS RCC2 RDX RECQL REEP3 RGS19 RGS3 RIF1 RILPL1 RIMOC1 RIOX2 RMDN1 RNF114 RNF213 RO60 RP2 RPAP3 RPS7 RPUSD2 RRAS2 RSBN1L RSRC2 RWDD1 S100A1 S100A10 S100A2 S100A7 S100B SAA1 SAFB SALL2 SBDS SDSL SEPSECS SEPTIN10 SEPTIN2 SERBP1 SERPINB1 SERPINB6 SET SF3A3 SGPL1 SH2D4A SH3BGR SHMT1 SKP1 SLC14A1 SLC16A1 SMC6 SNAP23 SNAPIN SNRPA SNTA1 SNX6 SOD1 SORD SOX11 SPARC SPATA13 SPP1 SRP19 SRP72 ST13 STEAP3 STK10 STK4 STX2 STX4 SUGCT SUGP1 SWAP70 SYNJ1 SYPL1 TBL1XR1 TCEA1 TGFB1 THUMPD1 TJP2 TLR3 TMCC3 TOP1 TOR1AIP2 TPPP3 TRAFD1 TRIM22 TRIR TRMT6 TSLIG3A TSPAN5 TXLNB TYW5 UAP1 UBE2R2 UBFD1 UFM1 USP8 VPS28 VWA5A WASHC2A WASHC2C WDR1 WDSUB1 YKT6 YWHAB YWHAE YWHAG YWHAZ ZC2HC1A ZC3H15 ZC3H6 ZFAND5 ZFP36L1 ZFP64 ZFTRAF1 ZMAT2 ZRANB2

Column: ALZ-21-e14375-s004.xlsx-Tangles-Unnamed_6
Genes (156): ACSL6 ADCK5 AFG3L2 AGK ALG9 ARFGEF3 ASTN1 ATP5PO ATP9A ATPAF1 AZI2 BOD1 BPNT2 CA4 CACNA1C CDH7 CELF5 CHD5 CHD8 CHST1 CKMT2 CLTC CNST CNTNAP2 COG6 CPD CSMD1 CSMD2 CYFIP2 DHX9 DLST DNAJC16 DPM1 ECSIT ELAVL2 ENTPD6 FBXL17 FBXL8 FBXO31 FBXO44 FGFR1OP2 FIBP FRMD4A FUT9 FXR1 GALNT16 GEMIN4 GET3 GLS GLT1D1 GNL1 GOSR1 GPC1 GPHRA GYS1 HMOX2 HNRNPLL IARS1 INPP5K IPO9 JPH3 KCNB2 KCTD8 KHDRBS2 KHDRBS3 KNDC1 LARS2 LDB2 LMAN1 LRP1B MAIP1 MAN1A2 MAP4K3 MARS1 MATR3 MEST MGLL MIGA1 MIPEP MOAP1 MRM3 MRPL16 MRPL28 MRPL34 MRPL37 MRPS27 MRPS33 NDUFAF7 NDUFS7 NOA1 NOVA2 NR2C2 PCYT1B PDHA1 PDK3 PDPK1 PGAP4 PITPNM1 PITRM1 PLEKHG5 PNMA2 POLR2I POLR3H PPIP5K2 PPP6R3 PRKRA PSMC5 PSMD13 PTPRE PURB PYGM RALGAPB RALYL RASSF5 RBM15B RIC3 RMND1 RNGTT RPF2 RPRD1A RUNDC3A RUSF1 SCAMP3 SCAMP5 SDHA SERPINE2 SIRT5 SLC25A4 SLC27A4 SLC9A1 SLIT1 SMIM8 SPOCK2 SRSF5 STXBP2 SUGP2 SYNE3 SYP SYT3 TBPL1 TENM2 TENM3 TMEM59L TMUB1 TTBK2 TTPAL UBE2G2 UBR1 UBR4 UNC5A UNK USP32 USP35 WIF1 ZFYVE26 ZNFX1

Column: ALZ-21-e14375-s004.xlsx-Tangles-BA40
Genes (315): AARS2 ACAP2 ACOT9 ADAM22 ADGRG1 ADPRS AGTPBP1 AIFM1 AKR1A1 ALG9 AMPH APBA2 APBB1 APOOL APPL2 ARHGAP17 ARHGDIA ARHGEF12 ARMH3 ARRDC1 ATAD3A ATG101 ATG4C ATP5MK ATP5PB ATP8A1 ATP9A ATPAF2 ATRN B4GALNT1 BICD2 BIN1 BIRC2 BLOC1S3 BRCC3 C19orf25 CACNB4 CAPNS1 CARS2 CC2D1B CCS CDC27 CDC73 CGNL1 CHMP7 CHRD CIAPIN1 CISD2 CLCN6 CLNS1A CLTA CMBL CNNM2 CNST COL11A1 COPS7A CORO1B CRBN CREB1 CRK CTNNA2 CYCS CYTH1 CYTH3 DAB2IP DAG1 DAPK3 DCHS1 DENND4C DGKE DGKG DLST DNAJA3 DNAJB14 DNAJC19 DPY19L3 DTYMK DYNC2H1 EEF1B2 EEFSEC EIF1B EIF3E EIF4G2 ELMO1 EMC2 ENOPH1 EPB41L4B EPHX1 ERP29 ETNPPL FAIM FAM81A FAR1 FBXL15 FDX1 FIG4 FILIP1L FOXK1 G3BP1 GABRD GALK2 GBF1 GCN1 GET1 GFAP GNG12 GOLGA7B GPAT4 GPN1 GRIA4 GRM3 GSTM4 GTPBP6 H1-2 H1-4 HAGHL HEBP1 HGS HLA-A HLCS HMGA1 HNRNPA3 HNRNPLL HOOK2 HP1BP3 HSPA6 HTRA1 HYPK IDE IQGAP1 ITM2C ITSN1 KCMF1 KCNA4 KCNJ11 KIF13B KLHL36 LAMA1 LENG1 LGALS3BP LIN7B LMCD1 LRP1 LSM8 LSP1 LUC7L LUC7L3 LYSMD2 MAP3K10 MAP4 MAPK8 MARK4 MCCC1 MDK METTL3 MGST2 MIEN1 MKRN2 MLYCD MRPL14 MRTFB MSTO1 MT-ATP8 MTARC1 MTERF4 MVB12B MYO1D NAA15 NARS1 NCSTN NDUFA7 NDUFB8 NIBAN2 NKAIN3 NLN NNT NRAS NSMCE1 NTN1 NTNG2 NUBPL NUDT1 NUDT15 NUDT18 NUDT2 NUDT21 NUP37 OGFOD2 OLA1 OPA3 OPCML OSBP OVCA2 PALD1 PBDC1 PCCB PCP4 PCYT1A PCYT2 PDLIM4 PDPR PDZD4 PEAK1 PELP1 PEX2 PEX5L PFKFB2 PHF5A PIP4P1 PLCG1 PLCG2 PLCL1 PLSCR3 PLXNB2 PML PPIF PRICKLE2 PRKAB2 PRKAR2B PSMD4 PSME3 PTCD3 PTDSS2 PTEN PTP4A2 PTPRF PXK QARS1 RAB11FIP5 RAB13 RAB37 RAB3C RAE1 RBM14 RCC1 RHOC RHOT2 RIMS1 RIMS2 RNF141 RNPEP RPA2 RPL27 RPL4 RPL7A RPS12 RPS18 RPS23 RPS6KB1 RRM2B RTKN S100A10 SACM1L SATB2 SCAMP3 SCN1B SDSL SEC61B SERINC1 SH3GL2 SLC22A23 SLC27A1 SLC7A2 SLC9A6 SLITRK5 SMAP2 SNCB SND1 SNX18 SNX8 SPART SPATS2L SPHK2 SPIN1 SPOCK1 SQSTM1 SRPRB SRSF1 SRSF2 STAMBPL1 STK24 STK3 STX7 SUB1 SYBU TBC1D7 TBCC TBCEL TGFB1I1 THNSL1 THOC1 THSD7A TIMM13 TIMM8A TIMM9 TMBIM1 TMCC1 TMCO1 TMED8 TMEM120A TOMM40 TRIM33 TRNT1 TSPAN7 UBE2K UCHL3 UFSP2 UNC80 VPS16 VPS25 VPS37C WDR20 WRNIP1 WWP2 YARS1

Column: ALZ-21-e14375-s004.xlsx-Tangles-Unnamed_10
Genes (67): ABCC8 ABHD6 ACTN2 ADGRL3 ANK3 ANKH APAF1 ARF4 ARMC6 ASAP1 BAIAP3 BCO2 CACYBP CALU CERS1 CPLX3 DDOST DHRS11 DLG1 ENDOD1 EPN3 ETHE1 EZR FASTKD2 FBXO2 GABRA5 GABRB1 GLS2 HLA-DRB1 HSD17B10 INPP5F KCTD4 LRRC73 MRE11 MRPL57 NCK2 NMT2 NSMF OCIAD2 OGFR OPHN1 PGAP1 PLCB3 PNKD PNMA8B PORCN PRKAA2 PRKACB PRRT1 PTK7 PTPRE RAC3 RAPGEF5 SART3 SEMA4A SHISA4 SLC32A1 SLC39A3 SLIRP STRN TCEAL5 TDRP TESC TK2 UBR3 VAMP7 YTHDF1
